Source: Rummagene, which extracts columns of genes from supplementary tables. Genes are given as human symbols even where the study used another organism, and not in the table's order.

Genes (95): ABCC8 ACTG1 ALOX5AP AMPD2 APPL1 ARHGEF40 B2M BBS1 BCL3 BOLA2B CASP4 CBFA2T3 CD40 CHI3L1 COL7A1 CREB1 CRYBG1 CSF1 CSF3 CXCL10 CXCL2 CXCL3 CXCL5 CXCL6 CYLD DARS1 DNAJC4 EDEM3 EHF ERBB2 FAM117A FN1 GID8 GMPPB GTF2IRD1 HIF1A HMGB2 HNRNPR HOXB6 IL23A IL36G IL4I1 INPPL1 IRF8 ITGA5 KCNQ3 LCN2 LRPAP1 MADCAM1 MAP3K8 MED1 MEPCE MMP9 MTMR14 NEO1 NFATC1 NFKB2 NFKBIA PCSK2 PDZD2 PIGC PIGV PLPPR1 PPP1R1A PRKCD PRKD2 PTGS2 RAB5A RAP2C RBFOX2 REL RELB REV3L RGS19 RHOC RND1 RRAS SAT1 SERPINB7 SIAH1 SIRT2 SLC9D1 SMAD3 SMARCC2 SMARCE1 SPACA9 STARD3 TAOK3 TJAP1 TLN1 TMEM87A TNFAIP3 TNIP1 TPMT VCAM1
Column: 1471-2105-8-55-S6.xls-Sheet1-Ensembl_gene_ID
Caption: (i.e., p < 1e-300 for the overlap between human and chimpanzee; evolutionary distance of 4–**6**)  Additional file 6table S6. list of human islet genes predicted as NF-κB targets in both human and a rodent species. Prob.: Posterior probability for NF-κB regulation; NF-κB: the homolog gene is predicted as an NF-κB target; CTL: the homolog gene is predicted as a non NF-κB target; NA: upstream sequence of the homolog gene not available  Click here for file

Genes (520): ABCC8 ABCG1 ABHD17A ABL1 ACP5 ACTG1 ACTN1 ADCY3 ADGRA3 ADGRL1 ADRA2A AIM2 AIMP2 AKR7A2 AKT1 ALAS1 ALDH1L1 ALOX5 ALOX5AP ALS2CL AMIGO2 AMPD2 ANP32B AP1S2 APH1B APPL1 ARHGAP6 ARHGEF40 ARL1 ARPC5 ASCL1 ASPA ASRGL1 ATP5IF1 ATP5MC1 ATP6V0A1 ATRNL1 ATXN1 B2M B3GAT3 BBS1 BCAT2 BCL3 BCL7B BDKRB2 BEX4 BNIP1 BOLA2B BPGM BST2 BTRC BUB3 BUD23 C1D C1orf35 C2CD2 C3 CA4 CAMK2G CAMTA2 CASKIN1 CASP10 CASP4 CAST CAV2 CBFA2T3 CD40 CD58 CD99 CDC37 CDIPT CDK10 CENPS CHD4 CHFR CHI3L1 CHI3L2 CHMP2A CHPF CHRNA6 CHST15 CHTOP CIZ1 CKAP4 CLGN CLIC4 CLNS1A CNKSR1 CNNM3 CNOT1 COL7A1 CPA1 CREB1 CREBBP CRYBG1 CSF1 CSF3 CTBP1 CTDSP1 CTNNAL1 CTSZ CXCL10 CXCL2 CXCL3 CXCL5 CXCL6 CYB5A CYLD CYP27B1 CYREN DALRD3 DAP DARS1 DCAF16 DCUN1D1 DENND2B DGUOK DHRS7B DHRSX DHX40 DIMT1 DIPK1A DMXL2 DNAH3 DNAJB2 DNAJC4 DPH1 DPP4 DUS1L DUSP22 DYNLRB1 DZIP3 EDEM3 EEF1A2 EHF EIF4H ELAVL1 ELL2 EMC7 ENTREP3 EPB41L2 ERAP1 ERBB2 ERI3 ETV6 FADS1 FAM117A FAM193B FAT1 FCHSD2 FEN1 FJX1 FKBP15 FN1 FRY FSTL1 FZD6 GAD1 GAL GARRE1 GCK GFPT2 GID8 GINS1 GMPPB GNPAT GNS GOT2 GPRC5B GRB7 GREM1 GSTP1 GTF2IRD1 H1-0 H2BC5 HBS1L HERC2 HFE HIF1A HINT1 HIP1 HIVEP1 HMGB2 HNRNPH2 HNRNPK HNRNPR HOXB6 HSPA2 HTR2A IBTK IFIH1 IFT20 IFT57 IGSF3 IKBKB IL15RA IL22RA1 IL23A IL36G IL4I1 IMPDH2 INPPL1 INVS IRF1 IRF8 ISG20 IST1 ITGA5 ITPKC JRKL KANSL1L KBTBD2 KCNB1 KCNQ3 KHDRBS3 KLC2 KLF11 KRT17 LAMA5 LAMB2 LAMTOR2 LCN2 LDLRAD4 LIPT1 LMTK1 LPAR6 LRPAP1 LY6H LYPD1 MADCAM1 MAFG MAIP1 MAN1C1 MAP3K8 MAP4K4 MBD3 MBNL2 MBOAT7 MCM3AP MCM6 MCMBP MED1 MED6 MEN1 MEPCE METTL2A METTL2B MFAP3L MICAL2 MICALL2 MINDY4 MITF MKRN2 MLLT10 MLLT3 MMP24OS MMP9 MMS19 MOCOS MPHOSPH6 MRPL13 MRPS2 MRPS7 MTAP MTMR14 MVK MXRA7 MYO9B MYOF MZT2B N4BP2L1 NBPF3 NCF2 NDRG4 NDUFAF4 NDUFB6 NDUFB7 NDUFV2 NEO1 NF2 NFAT5 NFATC1 NFKB1 NFKB2 NFKBIA NLK NOC2L NOL11 NOLC1 NPLOC4 NR3C1 NR4A1 NR4A2 NUCKS1 OGDH OLA1 P4HA1 PAFAH2 PANX1 PARD3 PAXIP1 PCNA PCSK2 PCSK6 PDE6D PDGFD PDK2 PDZD2 PDZK1IP1 PEA15 PELO PELP1 PFKM PGAP6 PHF1 PI3 PIBF1 PIGC PIGV PIK3CD PIM1 PIM2 PJA2 PKP4 PLAT PLCG2 PLIN3 PLLP PLPP3 PLPPR1 PMS1 POLDIP3 POLH POLR1C PPARD PPDPF PPFIA1 PPM1A PPP1R13B PPP1R15A PPP1R1A PPP2R5E PPP6R1 PPP6R2 PQBP1 PRKAB2 PRKCD PRKD2 PRKRA PRMT2IP PRPF38B PRPF39 PRRG4 PRSS22 PSMD4 PSMD7 PSMG2 PTEN PTGS2 PTPRE PTX3 QKI RAB15 RAB22A RAB27A RAB29 RAB40B RAB5A RABL2B RABL3 RANBP3 RAP2C RBFOX2 RBP1 RBPJ RC3H2 RCOR3 REL RELB REV3L RFC2 RFPL2 RFX5 RGL1 RGP1 RGS19 RGS7 RHOC RHOG RMDN1 RND1 RNF130 RNF6 RPL10 RPL18 RPS16 RPS27A RRAS RSRP1 RUFY1 S100A4 SAA2 SARM1 SAT1 SBF1 SCARB2 SENP3 SERPINB7 SERPING1 SIAH1 SIRT1 SIRT2 SKP1 SLC12A7 SLC16A1 SLC16A3 SLC17A9 SLC38A2 SLC52A2 SLC66A2 SLC9D1 SLCO4A1 SMAD3 SMARCC2 SMARCE1 SMC2 SMG7 SMPD3 SMUG1 SNUPN SNX15 SOD1 SORBS3 SOWAHC SPACA9 SPRR1B SRF SRSF11 SRSF2 STAG1 STAM STARD3 STK38 STK39 STXBP3 STXBP6 SUCLG1 SULT1A2 TAF5L TAOK3 TAPBPL TASL TBC1D12 TCIRG1 TCTN3 TECR TESC TESK1 TFE3 TFPT THAP7 TICAM1 TJAP1 TLK2 TLN1 TM9SF1 TMBIM6 TMEM176A TMEM184C TMEM254 TMEM50A TMEM87A TMOD3 TNFAIP1 TNFAIP3 TNFRSF9 TNIP1 TPBG TPMT TPPP3 TPT1 TRAPPC2L TRIB1 TRIM29 TRIM45 TRIP10 TRNAU1AP TRPV2 TUSC3 TXNRD2 UBE2L6 UEVLD URI1 USP16 USP19 USP48 VCAM1 VCAN VDAC3 VOPP1 VPS28 WDR26 WDTC1 WIZ WNT4 XPO6 ZBTB14 ZBTB7A ZFP36L2 ZFYVE9 ZHX2 ZKSCAN5 ZMIZ2 ZMYM2 ZNF20 ZNF212 ZNF473 ZNF544 ZPR1 ZSCAN12
Column: 1471-2105-8-55-S3.xls-Sheet1-Ensembl_gene_ID
Caption: patterns and returned a pre-processed dataset of 81 NF-κB target genes (dataset reduction of **3**)  Additional file 3table S3. list of predicted NF-κB-responding genes in human islets. Prob.: Posterior probability for NF-κB regulation; NA: gene description not available  Click here for file

Paper: PMC1810323
